Source: Rummagene, which extracts columns of genes from supplementary tables. Genes are given as human symbols even where the study used another organism, and not in the table's order.

Genes (27): YWHAB, SEMA4F, YWHAQ, LIN7C, SFN, MAPK1, YWHAG, KIFBP, RAP2B, VAMP7, SEC11C, GOPC, MAPK3, KPNA4, RHBDF2, NUP50, TRIM26, ADAM17, LGR4, TNFRSF10B, YWHAH, RPS6KA3, YWHAE, FRMD8, YWHAZ, TUSC3, PPP1R15B
Column: elife-35012.nxml--Gene
Caption: et al., 2012; Christova et al., 2013 as a statistically significant hit (Figure 1A, **Table 1**)  List of iRhom2 interaction partners identified in the mass spectrometry screen that have either shown a significant adjusted p-value or been reported previously (Adrain et al., 2012; McIlwain et al., 2012; Grieve et al., 2017).P-values from a two-sample t-test in Perseus are listed below. P-values were adjusted for multiple hypothesis testing with the Benjamini-Hochberg correction and are listed under ‘adjusted p-values’FRMD8SEC11CLIN7CPABPC1; PABPC3LGR4KPNA4TUSC3GOPCNUP50SEMA4FKIAA1279VAMP7TRIM26TNFRSF10BPPP1R15BRHBDF2RAP2BMAPK1MAPK3YWHAEADAM17YWHAZYWHAQSFNYWHAHYWHAGYWHABRPS6KA3

Paper: PMC6042961
